Source: Rummagene, which extracts columns of genes from supplementary tables. Genes are given as human symbols even where the study used another organism, and not in the table's order.

Genes (23): ABO, ADAMTS7, ADTRP, ANKS1A, CXCL12, DAB2IP, HHIPL1, JCAD, LDLR, LIPA, LPA, MIA3, MRAS, MRPS6, PCSK9, PDGFD, PHACTR1, PLPP3, SH2B3, SORT1, TCF21, WDR12, ZC3HC1
Column: v1.xml-Table_1-Gene_s

Paper: PMC3537163
